Source: Rummagene, which extracts columns of genes from supplementary tables. Genes are given as human symbols even where the study used another organism, and not in the table's order.

Genes (12): PI3, DDAH2, MDH2, SFN, TF, CALML5, SERPINB12, LY6D, CTSC, FLG, S100A7, SERPINB3
Column: 41390_2020_Article_1035.nxml--Biomarker
Caption: LPT versus FT infants at T2, seven proteins increased and five proteins decreased (Table **3**)  Differentially expressed proteins for late premature versus full-term infants at T2FLGSERPINB3CALML5CTSCTFSERPINB12PI3DDAH2LY6DMDH2SFNS100A7

Genes (19): SOD2, CCL19, TREX2, ALB, GFUS, MDH2, TGM1, CPE, H4C1, DDAH2, RRM2, MACROH2A1, H3C1, SFN, TXN, LY6D, EIF6, HSPA8, TF
Column: 41390_2020_1035_MOESM2_ESM.docx-0-Unnamed_0
Caption: is, increased for FT infants versus adults at T1 and 46 were increased at T**2**  Supplementary tableS2

Genes (16): MDH2, TF, H4C1, MACROH2A1, ALB, DDAH2, SFN, GFUS, TGM1, HSPA8, SOD2, TREX2, RRM2, LY6D, H3C1, EIF6
Column: 41390_2020_1035_MOESM2_ESM.docx-0-Unnamed_4
Caption: is, increased for FT infants versus adults at T1 and 46 were increased at T**2**  Supplementary tableS2

Genes (19): EIF6, H3C1, DDAH2, HSPA8, H4C1, RRM2, ALB, CPE, LY6D, GAPDH, PDZK1IP1, MDH2, SOD2, SFN, TGM1, CCL19, TXN, MACROH2A1, GFUS
Column: 41390_2020_1035_MOESM2_ESM.docx-0-Unnamed_8
Caption: is, increased for FT infants versus adults at T1 and 46 were increased at T**2**  Supplementary tableS2

Genes (66): CTSB, DEFA1, TREX2, EIF6, CPE, MPO, SERPINB9, ALB, SGPL1, CALML5, LTF, TXN, H4C1, H3C1, KRT16, FLG2, PLBD1, SERPINB4, SOD2, KRT10, CCL19, TGM3, SERPINB1, TGM1, S100A7, PI3, CASP14, CSTA, KRT2, KRT5, WLS, MACROH2A1, CTSA, RRM2, HSPA8, GAPDH, KRT17, ARG1, FLG, SFN, CTSC, ASPRV1, PHYHIP, TF, FABP5, KRT1, SERPINB12, GBA1, PEBP1, PGRMC2, SERPINB3, PDZK1IP1, MDH2, KRT6B, S100A8, ALDH3A2, LYZ, APOD, LY6D, RCAN2, KRT6A, S100A11, GFUS, ELOVL1, DDAH2, S100A9
Column: 41390_2020_1035_MOESM1_ESM.docx-0-GeneID
Caption: peptides and 352 transitions,21 and all individual samples were run against them (Supplementary Table **S1**)  Supplementary tableS1

Genes (6): ARG1, FLG2, CASP14, TGM3, FLG, ASPRV1
Column: 41390_2020_1035_MOESM3_ESM.docx-0-Unnamed_0
Caption: FLG, FLG2, ARG1, and CASP14 were higher in FT versus adults at both times. TGM**3**  Supplementary tableS3

Genes (8): CSTA, PEBP1, SERPINB4, SERPINB12, SERPINB3, PI3, SERPINB9, SERPINB1
Column: 41390_2020_1035_MOESM3_ESM.docx-1-Unnamed_0
Caption: FLG, FLG2, ARG1, and CASP14 were higher in FT versus adults at both times. TGM**3**  Supplementary tableS3

Genes (7): S100A11, LTF, S100A9, S100A8, MPO, S100A7, LYZ
Column: 41390_2020_1035_MOESM3_ESM.docx-2-Unnamed_0
Caption: FLG, FLG2, ARG1, and CASP14 were higher in FT versus adults at both times. TGM**3**  Supplementary tableS3

Genes (7): CALML5, KRT5, KRT1, KRT10, KRT17, KRT6B, KRT6A
Column: 41390_2020_1035_MOESM3_ESM.docx-3-Unnamed_0
Caption: FLG, FLG2, ARG1, and CASP14 were higher in FT versus adults at both times. TGM**3**  Supplementary tableS3

Genes (5): SGPL1, APOD, FABP5, ELOVL1, GBA1
Column: 41390_2020_1035_MOESM3_ESM.docx-4-Unnamed_0
Caption: FLG, FLG2, ARG1, and CASP14 were higher in FT versus adults at both times. TGM**3**  Supplementary tableS3

Paper: PMC8119241
